Paper: PMC9288385
Source: Rummagene, which extracts columns of genes from supplementary tables. Genes are given as human symbols even where the study used another organism, and not in the table's order.

Column: 401_2022_Article_2441.nxml--Marker
Caption: We used scSorter [21] with weighted markers (Table **3**)  Markers for allocating ECs to vessel types using scSorterMFSD2ASLC16A1SLC7A5TFRCABCB1MGPVEGFCHEY2BMXEFNB2ICAM1IL1R1EPHB4NR2F2VCAM1
Genes (15): ABCB1 BMX EFNB2 EPHB4 HEY2 ICAM1 IL1R1 MFSD2A MGP NR2F2 SLC16A1 SLC7A5 TFRC VCAM1 VEGFC
